Paper: PMC10570335 (part 1 of 2)
Gene lists read by software from the paper's tables and supplementary files (Rummagene). Names were converted to human gene symbols, whatever the organism studied; row order is not kept.

Column: 41467_2023_41153_MOESM3_ESM.xlsx-Supplementary_figure_6-Unnamed_4
Caption: Source Data
Genes (147): ZNF654 CREB5 TAB3 FEM1C CPED1 PHF14 PREX2 NRXN1 PTHLH MCCC2 CHD9 FGB LPCAT4 MECOM SLC8A1 ZFAND5 HLTF RPS18 PPM1L GPR39 CCDC50 QTMAN MALRD1 STAU2 DNAJC1 ZFPM2 GABPA ELOVL5 PAM PHIP ARFGEF3 ANKRD13C SLC16A7 ARRDC4 CALCRL PLCXD1 KCNV1 UBAC2 DCN USP9X PTGS2 CSTF3 CPNE4 PDE7B MED14 SLC35F2 ADGRL2 USP53 SEMA3D MNS1 CPEB3 TENM2 ADGRG6 TLR4 MTMR2 LRRIQ1 ZEB2 SORCS3 HGF NDUFS4 PPIP5K2 RB1CC1 SLC31A1 ATOSA NMBR DCHS2 UBE2E2 IMMP2L FANCL SMC5 SCN9A MAGI2 ADGRL3 ATXN7L3B CBLN2 EYS SOX6 HS3ST4 KCNQ5 RNF13 CCDC192 CNTN3 ARPP19 BIRC6 CDH6 POT1 MTHFD2L ACSS3 ITPRID2 CHN1 EFNA5 ZPLD1 CCSER1 CNTNAP2 GRM7 SORBS2 PRKD1 LRP1B RALYL MAMDC2 GBE1 TRIQK ANXA1 VCAN GAP43 PCDH7 IL7 COX7C INPP1 TRPS1 URI1 COL8A1 ALG13 RPS6KA5 SNX16 CAMK2D ZNF474 MCTP2 SLC35F1 SNX2 PAPSS1 KLHL4 TMEM164 PJA2 MZT1 LPP COL4A5 NEB CCNH CNTLN CPSF6 NTNG1 ARMC8 BCHE MAP3K7 KRAS MAP2 CHUK TMCO1 PKIB PDE1C GALNTL6 SIDT1 EXOC5 ZC2HC1A PLAG1 MCTP1

Column: 41467_2023_41153_MOESM3_ESM.xlsx-Supplementary_figure_6-Unnamed_14
Caption: Source Data
Genes (612): FSTL5 CABCOCO1 ANXA1 AR IQCM MAP2 MAML3 KLHL4 PDGFC MYO3A PLAA RGS1 SENP6 OLA1 APP CTAGE8 UBQLN4 NDFIP2 ASCC3 ST18 MCM10 SCEL HDAC9 HSPD1 KLHL13 TTC21B RTKN2 TNFSF13B SENP7 LMO1 SATB1 ACAP2 ITFG1 PRELID2 BTBD3 SMC1A ZBTB41 ASB3 MARCHF3 SEL1L COL28A1 HSD17B4 PLEKHA5 ARHGAP5 ACSL4 GTF2H1 DLGAP1 DACH2 KIFAP3 CA8 PCNX1 PIK3C2G RBBP8 MYH10 RWDD1 ALMS1 HDX HNRNPCL1 LRP1B KANSL1L TRHDE ZNF423 EML4 PPIAL4A PHF20L1 C2CD5 FAM234B CWC27 NCOA7 ROBO2 PCDH9 HNRNPA1L2 ACVR2A POT1 JADE1 PTPRK METTL14 DENND1B CNTNAP2 WASL INTS12 AHCTF1 MBD5 PLA2R1 SPINK2 ARRDC3 THAP12 PACC1 KALRN PIKFYVE CALCR STARD13 TFAP2B ASB5 KDM6A PRKACB ADAMTS6 GCFC2 SLC9A9 ARL5B COBLL1 CNTNAP5 REV3L PHTF2 MRPL58 TUSC3 FIG4 PUDP CDS1 PPP1CB ADAMTS1 ECHDC3 PRKD1 TENT5A ARHGAP15 LRFN5 AGMO GSK3B ANKRD17 STXBP5 IBTK HAUS6 CLDN2 PEX2 DMD IPO8 PCDH15 AFF2 CEBPZOS CYP7B1 ALG10 AP3B1 NR3C2 DLG2 HECA GYPA SLC44A1 MME STT3B PTPRQ URI1 CCDC178 RAB38 NAV3 SLC71A1 LONP2 CHD1 AMOT DNAH5 TRIQK ZNF33B CTNNA3 SAYSD1 ING3 SAMTOR RTTN ZFPM2 GBE1 DIAPH2 TRDMT1 RNASE10 DCUN1D4 TMPRSS15 ANO5 ACVR1 TMTC2 SEMA6D TIMM8A PARM1 TANC1 CDC73 EPHA3 PRDM5 DIAPH3 HSPE1-MOB4 EPOR ITM2B GASK1B HS3ST3B1 NBEA ZFC3H1 ADGRL2 OSTN CNTLN PRSS3 WDR7 PRDM9 LNP1 SUCLG2 CNTN3 CENPF GFRAL SACK1B RFK PRXL2A EFNA5 PRIM2 DIPK2A IPO11 PIK3R1 NKAIN2 WNT2 NEGR1 PHIP VPS50 LANCL1 INTS7 RYK PTH2R GRIN3A VPS13A CTNND2 VMP1 TFG NSD3 CSMD3 DNAH7 EEA1 SMC5 CNGA1 PCGF5 UBA6 PKP4 ODR4 DKK2 TGIF2LX DZIP3 DCN TGFBR1 ANK3 FAT4 KDM5C ST7 IFNA5 KCNJ3 PACRG IKZF2 PDS5B CXCL8 ALX1 RPL7A EIF3M JAK2 NLGN1 COX7C PKIA SLC4A10 GOLIM4 SERTM2 PTPRC STK17B GJA1 STPG2 ARB2A RBMS3 NR5A2 NOVA1 CLASP1 AZI2 FAM47B FGG RAD54B EGF LRCH2 ABCA13 DNAJC21 DPP10 RALGAPA1 MEGF9 SLITRK2 RBMS1 TTC8 COMMD10 TRPS1 ENOX2 KIF21A POC5 MMRN1 CDH12 ATP10B INVS TBC1D12 KCNH8 DIS3 STAP1 TGIF1 MID1 CTSO PPM1A ETNK1 ATXN7L3B SLC40A1 ADGRB3 DOP1A MEF2C XRCC4 GRID2 DBT THNSL1 PPP2R5A RGS2 SMIM19 CSMD1 IL1RAPL2 PTPRD PPHLN1 UBE2D1 IL13RA2 KIT TMEM135 CCNG1 RAP1GDS1 DOCK4 DNAJC1 CCDC171 CHIC2 CUL3 RNGTT TMEM70 ATP8A1 FBXL4 ACVR1C SNX14 SESTD1 N4BP2L2 CRBN ZSWIM6 ADGRV1 IFITM1 RGS17 KLHL2 STRN OFD1 TXLNG SPOCK3 SPIN4 CHEK1 MAGI2 PPM1B ALCAM VRK2 SH3GLB1 TNR LRBA TOX RBM26 CLDN23 PDE6H PPIP5K2 SPANXN3 PLXDC2 EDIL3 SAMSN1 SLITRK6 RNF13 HOOK3 LGSN CPNE4 HCN1 OTUD4 C4orf33 NIPSNAP3B ZNF680 UNC5D MGAT5 DTWD2 EYS PSD3 RUNDC3B MSR1 ZNF592 TOP2B SLC8A1 SPART PLAC8 SPIDR KANTR TES SLC35F1 ASPH THSD7A DST PCMTD1 DCLRE1C SMURF1 SLCO4C1 NUP35 PPM1L SLC35F3 ETV1 MBD2 MMP20 STEAP2 PLA2G4A MALRD1 EYA4 TLR4 INTS8 DNAJC5B PRSS23 EBAG9 MAP3K4 MMADHC CADPS TMEFF2 RNFT2 IRS1 NAA15 ITPR2 PIP4K2A CXorf58 HEATR5B MED14 SEPSECS LRRTM4 THSD7B OLFM3 SYT1 DMRTA1 PPP3CA TMTC1 KLF5 ATF6 FBXL17 ALG13 SCN2A RUFY3 CEP290 UBE2E2 ANKRD13C SLC35B4 CDK14 CNTN4 PLSCR4 DEPDC1 SEMA3D GPBP1L1 TRMT11 CBLB METTL15 EDEM3 KLHL8 CYTIP FBXW7 FMR1NB CUBN BEND7 SORBS1 GPM6A RIPK2 CDH9 GPD2 BCL11A SUCLG1 PDE3A USP9X ASTN2 DBF4 RLIG1 CMTR2 ATM PPIA SLC16A7 EBF1 NRXN1 RPS18 CPEB4 LDAH FHDC1 CDH6 CDH7 SORCS3 CCSER1 BNC2 MYCBP2 PTER TARS1 RPL23A NTNG1 HTR4 PSMD14 FBXO9 GPCPD1 ZNF521 RASEF AASS COL11A1 CAVIN3 UCHL3 CLASP2 ZBTB14 STMP1 PPP1R9A SND1 SMARCA1 NGLY1 IMMP2L KCNMB2 SLIT2 OR5M11 KCNT2 ERGIC2 UTRN ACTR10 NAALADL2 MTFR1 OXCT1 CACNB4 UBAC2 FAM181B MDGA2 TBC1D15 PARP8 KCNC2 MAN2A1 RALYL ZNF33A TUSC1 PLCB1 LDOC1 ROR2 WAPL MICU3 PCDH11Y TET2 UTS2B ACTR3 HACE1 SCFD1 NFKBIZ CYB5A FARS2 PIK3C3 GNAI1 ZNF804A TFPI2 SCN1A ARFGEF1 PAPSS1 NDUFB4 SNX7 PIBF1 ABRACL HCRTR2 TPK1 PDGFD SAMD12 SMAD2 SHOC2 UBAP2 NABP1 GALNT5 MEMO1 ARAP2 CASD1 OTOGL ARHGAP24 SETMAR CACNA2D1 TRPM6 PPP1R3A ZNF678 TP63 ARSJ CSNK2A2IP DACH1 AP1AR AKAP9 INTU FBXO38 DCAF8L2 PRMT3 RNPC3 AGBL1 BACH2 RAD51AP2 PREX2 TTC27 ADGB WDR36 WTAP MTAP SWT1 TEX13C KLF12 ATRX LRRC7 RPL18 NOL4 PUM2 SEC61B PIP4P2 RGS18 ASXL3 LDB2 SPANXD NALF1 RFX3 RASGRF2 DENND4C RFPL4B CDV3 VAV3 DPH6 ANKRD50 CDH20 PPA2 COL4A5 EIF2S3B PAM OSBPL8 KLHL1

Column: 41467_2023_41153_MOESM3_ESM.xlsx-Supplementary_figure_6-Unnamed_27
Caption: Source Data
Genes (1584): GALNT13 HBS1L MOGAT1 ZFPM2 SPEF2 CXADR SRSF11 RAP2A HGF CNTN5 MOB3B DEPTOR PID1 OTC CHL1 DLG2 IL1RAPL2 SETD7 CPED1 TMEM232 MLLT3 GEMIN5 PTPN13 BCKDHB ZFP30 TCF4 MECOM ADGRG6 BOC GALNTL6 CACNA2D1 ARHGAP21 CYSLTR1 SGCD ZFP37 CYLD DOK6 FBXO8 RPL9 TMX4 NPY2R PRKD1 HIVEP2 CSMD3 RMND5A CD86 RAD51AP2 NYAP2 CIP2A UNC5C ENTREP1 LSAMP B3GALT1 CPXCR1 USP46 MRPL15 DACH1 NCKAP5 BICD1 HDAC9 GRM7 PEX2 GCLC HADH SDK1 ITPR2 TPRG1 WWC2 TARS1 GNG11 FBN2 HS2ST1 BRD10 FBXL4 CEP89 SEMA3E TACR1 CCDC178 COL4A5 HMMR CASS4 CAV2 DNAJC1 PPP3CA CTSO USP12 IQCM WDR17 TYW1 NEDD4L ITPRID2 KLHL3 RNF138 SPATS1 CDH10 TBCK SLC35F1 ZFC3H1 ST3GAL1 ZFHX4 KCNV1 INPP4B DCT MACROD2 GPD2 OLFM3 CENPC SCN7A ITGBL1 SCD5 NAALADL2 PPHLN1 PTPRR GYPC CEP120 RICTOR SLC17A5 MTA3 ASPH ACVR1C SLC45A1 HSF2 RPL3 ITGA1 INSIG2 CA5B AGFG1 TMEFF2 TMX1 CEP128 ADCYAP1 LDLRAD3 PLSCR2 C8orf44-SGK3 RBM26 NPR3 ME2 NOL4 NT5C1B-RDH14 RPGR UBAC2 KDM4C GADL1 ATP2C1 MED14 ST7 RGMB NCOA2 WDR1 ENAM PHF10 ZFHX3 ATL2 NRXN3 USPL1 RAB21 MAP3K4 MOSMO DIMT1 THSD7A PCDH20 COL4A6 TAPT1 MMS22L OXCT1 ARAP2 CAST RAP1GDS1 RUFY2 DDAH1 GRM5 SLC24A5 STAC PRKG1 ANKRD13C RTTN UGGT2 PPP2R5C LTBP1 MRPL13 MALT1 FBXW7 TRPM6 SOX5 MMP20 BCHE FOXP2 STARD13 ZBTB20 MYOM1 TLE4 YES1 FAM47C ALX1 SAXO2 CDH5 KLKB1 IDNK PLPP1 DPYD GPC5 MEX3C STAM PITX2 TOP2B CDH12 MAK PRDM1 ENKUR USH2A SEMA3A CFAP54 CENPI UCHL5 ICE1 POLA1 HIPK1 COL12A1 NKAIN3 ALDH1A1 RNASE10 PTPRO MB21D2 EPB41L2 SLC39A12 TRPM3 PTPRM E2F7 CCSER1 SHROOM4 CAVIN3 RIMS1 PHTF2 TLE1 RALGPS2 GRIK1 STRBP PRLHR SERPINI1 FTO PLEKHA2 TSPAN14 ADGRL3 ANKMY2 PCGF5 TRPC6 SOCS6 RALYL TMEM168 KCTD16 GCA CDH4 CTNND2 RASAL2 GRXCR1 SPRY2 PKP4 MINDY3 SHPRH TRHDE IKZF1 EPHA4 RPS6KA6 LMCD1 PLSCR1 MSR1 BEND6 EXOC1 RAB22A TRHR MAP2K4 CLCN5 PAM PACRG FSTL5 L3MBTL4 NTN4 PARD3 ENOX2 TRIM2 FMN2 LINGO2 SYTL5 SELENOT ADCY2 ANKRD17 TTC5 KLHL8 CRY1 SLC39A10 TUT7 IRS1 XIRP2 ITGAE MSH3 KDM5C KCNN2 ARHGAP10 PKIB FAM3C CUL5 MALRD1 DOCK5 CARD6 NKAIN2 TRUB1 LRRIQ3 FER CAPZA2 LARP1B STK39 CA13 CEP350 ZFAND6 CDKAL1 CNTNAP2 PPIA FABP12 AWAT1 PCLO ZMAT3 TMEM161B ZNF654 LARP1 SPAG17 DCC COMMD10 THAP12 SETBP1 CBLB CNTN1 STK26 SNX2 AMY2B PDC LRAT GABRA2 CRADD VWA8 PCDHA10 PDLIM5 CYB5R4 LPP RSF1 TENM2 TRPC1 PCDH7 CFAP20DC EIF3E IL1RAPL1 LBR ST8SIA1 VPS50 AIMP1 ESCO1 SAMTOR DYM BANK1 SUPT3H IMPG2 ITGAV RARB MDFIC LGSN HS6ST3 LRRN1 TSPAN7 CUBN TEX13C AHR CD36 KYNU SPANXD LIN54 METTL9 MMRN1 SEMA3C CHD1 CNGB3 KANK1 ADGRF4 MC4R RNF217 ZNF248 HS3ST4 RIT2 AKT3 ZNRF1 QKI IL1RAP OR13H1 TPBG COLEC10 GNAI1 RPP30 VRK2 ZBTB44 FHIT PLEKHM3 DOCK2 COX7C INTS12 TBC1D23 RASA1 ARHGAP42 STT3B PLXDC2 RGS18 FAM174A NIN SLC30A9 TMEM182 DUT GABPA RPS4X STK24 MAN2A1 C2orf69 SYNPO2 MARCO TMPRSS11A GABRG3 MED4 RAB32 NALF1 ZNHIT6 NEDD1 TM9SF3 CYP2C18 CTAGE8 PGRMC2 RGS21 SLC35A4 CFTR SPAST ZRANB3 OSGIN2 DPP10 ABCG2 LRP12 PPP1R12A TUSC3 TDRD3 SLC4A4 DPPA4 DTWD2 NUP35 NRG3 FAM135A ST18 KCNH8 TBC1D32 NCK2 IFT74 SCYL2 PCMTD1 ARSJ GDF11 SH3RF2 LSM8 WDPCP SNX5 ADAM9 ABI3BP PTPRQ ZC3H11D GHITM MMUT TPP2 MBNL3 SLC43A1 ADRB2 SLC9B2 HSPA4L SLIT3 SLC38A6 SMAD1 ZDHHC2 APC IGF1R TGIF2LX KPNA5 SSTR1 CTNNA3 ZNF133 ABCC9 ZNF33B MAP4K3 MRPL19 RPL17 PAG1 E2F3 RASSF9 DEFB112 SMIM3 DNAH7 ITGA8 PLSCR4 SP140L TTC33 SHOX2 CORIN SLC20A2 UTP23 SESTD1 TRPS1 GALNT3 TMEM38B VN1R3 CUL4B DDX10 KBTBD3 COL4A4 SNAP25 ARL6IP1 TBC1D22B MRPS28 SPOCK3 SUCLG2 MTM1 ATP2B1 MSRA FAM199X ZDHHC17 DNAAF11 GDAP1 RNF150 CHST9 CHMP3 EIF3H MED13 PIK3CA C3orf38 FILIP1L NAP1L3 MET OR6A2 DENND1B BEND4 PCDH11X SUGCT TMPRSS11D TBL1XR1 TMEM14B REPS1 METTL25 REDIC1 C1GALT1C1 MGME1 ATXN1L FGF13 KCTD8 NDST4 R3HDM1 DNHD1 LRRC7 MAGI2 PREX2 B3GLCT LHCGR PABPC4L SEC61G SLC16A7 LNX1 ASCC3 LANCL1 BTBD3 GDA USP6NL KMT2C LAMA2 HTR7 ISOC1 TAFA2 TENT5A PDP1 DSC1 STK17B FXR1 PDHX PRDX4 ALG13 FBXO30 PPM1H BKGD SLC15A1 PMP2 UFSP2 SNX24 SLC4A7 SMARCA2 LMBRD1 SUPT20H AFF3 TUBE1 FBXO4 DMRT2 GJA1 ANK3 EXOC5 NUDCD1 RAB38 CH25H BARD1 FERMT2 WDR70 RASSF8 SMAD9 NDFIP2 LDAH FKBP15 SOAT1 FAXC LDHB ADAM28 SNX14 TEKT3 RFPL4B MUC19 LRCH2 MAGED4B WWOX BLTP3B TMEM117 PARP8 PPP1R1C TPK1 SERPINB10 KIAA0825 CAND1 ANTXR2 DYNC2H1 THSD7B FAM184A BIRC2 QRFPR HTATIP2 GPC6 TNFSF13B LRFN5 MICU3 SLITRK6 RPS24 TXNL1 DGKB MAP7D2 ARHGAP24 THG1L MCC CSPP1 GHR CDH9 UQCRH ASAH1 METTL15 CPQ ALG5 RASSF6 HGSNAT PELO ZSWIM6 SND1 PPIP5K2 UTRN ACADL BAAT NPBWR1 NUDT12 ECT2 DCN ARB2A POT1 HTR1F TCAF1 CLINT1 SH3BGRL MAOA IFI44 ELOVL5 ZNF92 CPOX OR13F1 BASP1 ABR CSNK1A1L VPS41 ZC4H2 CAAP1 GABRB1 CARNMT1 COL25A1 HMGN3 ZNF493 SYTL4 VPS13A SEMA6A FOXN3 SMC2 SLC25A21 DNM1L LIN7C ERCC6 HSPD1 ANKIB1 COL11A1 NEGR1 PNPLA8 FAM135B N4BP1 EMC2 RBM47 RUNDC3B DIAPH2 RAD23B ABCA13 SS18 CELF4 PCM1 TMEM14A ORC3 TRAPPC8 DGKI PTGER3 ADD3 PCDH15 GABRG2 POTEB3 MYO10 KCNC2 KLHL13 C2CD5 NAV3 SPAG9 CARD18 NUP37 RERG GSTT2B SCEL ATF7IP MARCHF1 NR3C1 GRIA3 OOSP1 SLC25A36 CEP290 SMYD3 KLHL1 AP5M1 TYW3 TBX22 KDM6A GKAP1 IFITM1 CASP12 TFG ABCA12 VEZT LRRK2 PTPN12 CAMK2D STXBP6 SNX16 PRDM14 PRKRA CADPS ARL13B IGFBP7 CWC15 STON2 ATXN7L3B UBE2D1 PPFIA2 WDR36 COL21A1 SLCO4C1 RAB27A EBLN1 ADAM22 KAT2B ADGRL2 CBLN2 POU3F4 RPGRIP1L PDE4D ZNF334 IFT57 RPF2 ZNF215 KCNQ5 SLC10A7 PHIP ZNF860 RABGAP1L NFIB FIP1L1 RBPJ TAF3 TEX11 CD24 ZNF804A HACE1 STXBP5L GRIK2 CCDC88A KLF12 PTBP2 SLIT2 RIMS2 ATRNL1 RPL7A RNGTT C5orf46 ACAD11 ERO1B EDNRA DAB2IP ARMCX5-GPRASP2 KCTD9 SPTLC3 EDIL3 PHLDB2 CEMIP2 CLIP4 SLC12A2 PCDH10 DDHD1 TBC1D5 LPL GM2A MBIP KCNT2 XPNPEP1 NLGN1 B3GALT2 GTF2E1 TM6SF1 SLC9A9 COX10 CWF19L2 OTOGL NOVA1 RYR2 SRGAP1 APLP2 ELOVL6 PCDH19 TMEM170A SPINK2 CDK14 EDA2R SLCO6A1 MRPL58 AIDA PPP2R5E SPHKAP PDCD10 TMTC2 ENOSF1 CWC27 GFRA1 FAM120AOS MYO16 NEDD4 ZDHHC23 FYB1 FOXB1 SP4 ACYP2 NAV2 MBTPS2 PUS7L CLNK ST8SIA4 NSUN3 PDS5A MTX2 NIPAL1 PTPRD DKK2 FRYL TIMM8A KIF18A ARHGAP18 DSPP DEPDC1 SLAIN2 PXDNL ACO1 HDX UBQLN4 PSMB1 RPSA2 CEP85L KIAA1328 KCNAB1 ASPM MAMDC2 FABP5 XRCC5 VCAN PIN4 ZNF227 G2E3 CCT6B ZZZ3 CSNK2A2IP CFI ZNF782 MYF6 PIGK EED NMD3 LCA5 ZNF644 RNF180 ZNF536 IDE MBD5 CDH2 AMOT DNAH5 DDX60 GBE1 RASL11A DAB2 FMR1NB RSRC1 UFL1 RAPGEF2 EIF1AX WDFY3 PLK4 FBXO33 CHIC1 CHRDL1 CMAS NHLH2 BIRC6 SAMD12 PLEKHA5 PAPOLA KCTD3 BANF2 TMC1 ZNF780A KLHL29 SOX3 PRSS12 BIVM SMPDL3A BPNT2 KHDRBS2 INTS7 SCN2A MIB1 PDE4B KAT6A AUTS2 DDX60L C4orf33 CDYL KCNH7 GPR149 GALNT7 BCAT1 MYT1L SYTL2 AFF2 CAVIN2 ESM1 NFAT5 RASEF CFAP299 ZCCHC18 UBE2E3 CCSER2 VCX2 IDS CFAP69 ZNF804B ZNF462 COBLL1 RANBP3L POFUT3 WNT9A FAM13A IRAK1BP1 AAR2 HS3ST1 GUCY1B1 PPP1R9A ASAP1 RTRAF PIK3C3 SSBP2 ANO5 GRIA4 PAWR POC1B C11orf87 LDB2 CDH18 RLIM SEMA6D GEM KLHL4 BNC2 UNC5D LRP1B OR52J3 USP53 PRKDC COL4A3 IMMP2L STC1 NRG1 ITFG1 TMEM47 NR3C2 CCDC59 PCDH9 HTR2C NCK1 FOLH1 DIPK2A ROCK2 ANXA1 NRXN1 DCBLD2 CFAP53 SYT1 PDE5A TENM4 RFXAP DDR2 TAF4B CA8 PSKH2 XPR1 RYK HACD4 JMJD1C PPP1R2C SLF1 ECPAS ATG2B CYP4V2 CDH20 CPA6 SLITRK1 PTPRK ADO FLI1 NDUFS4 DNAH14 PYDC2 GNPDA2 DBT COL5A2 MACC1 TMEM26 RXFP2 CCDC85A SNTG1 GASK1B HAS2 JMY STON1-GTF2A1L PLA2R1 SOWAHD PPM1L COBL KIDINS220 TUSC1 DPH6 TOX DSEL GAS2L3 MDGA2 SMCHD1 NABP1 ZNF33A SCAF4 PDGFD CADM2 PRDM9 TNIP3 SLC35D1 SP100 OPRM1 COL8A1 NSD3 MAP2 FRK NCOA7 PTGS2 KIF21A ODF2L MAGEC1 TMEM106B RASGRP3 NT5DC1 SEC24D HABP4 ARHGAP15 FRRS1 PDE3A MTRF1L SMIM30 UBXN2A SENP6 SCFD2 KCNIP4 ASTN2 AKAP6 SCAPER LOXHD1 RPL18 C12orf42 SLC8A1 EML4 MTRR CEP162 EPHA7 SBF2 IFT80 GNAQ STXBP3 CAPS2 CDC14A XRCC4 GXYLT1 ZBTB10 SLC7A11 NCAM2 CCDC93 STAB1 ADGRB3 XIAP ESRRG DOCK4 HNMT FBXL17 SCN9A VAMP4 TFEC MAST4 SPANXN4 MTR LRBA AADAT CLTRN DMXL1 TMEM164 ARMCX4 EPOR CDH8 TDRD15 SLC14A2 PPP1R42 CA1 PDK3 GAS2 DCDC1 SUMF1 SVIP KCTD12 EFR3A CRP ETNK1 YWHAQ PNPLA4 DST NANOGP8 LHFPL1 YTHDF3 ST8SIA3 EPHA3 EPB41L3 MIPOL1 COX11 BLTP1 ATE1 PLOD2 TNS3 IFNA5 MYO6 APTX EPHX4 UBE2E2 ZFX NXPH2 KLHL2 MID1 TNKS2 TCF12 IL7 EXOC6B AKR1E2 TRIQK AKAP9 SERINC1 TRIM23 KCNJ2 PHF14 CCDC54 KCNU1 TES CERS6 SIPA1L1 COL24A1 CDKL5 BRWD3 SOS2 AVEN PBX1 FAT4 STIM2 NEK11 ANKRD50 SCN1A CD96 SMAD4 TECRL TSPAN2 STOM RAB3GAP2 HEATR5B PDCD6IP NR5A2 EYS PDS5B PFDN4 CTPS2 LIFR CDK5RAP2 RAB3C SLITRK5 ULK2 IZUMO3 ADAMTSL1 MGAT4C WSB1 ABCA1 FER1L6 TASL RHOBTB3 GALC CHRM3 FANCF PTPRG AR ZSWIM2 STS TMEM64 UBL3 RTN4 TAF2 EFNA5 MBNL2 GRIN3A MACIR CCDC50 HS3ST3A1 MND1 ADAMTS6 PI15 CT47A11 SCLT1 CDH19 SMAD5 ENOX1 EXOC4 PRDM13 KITLG ROBO1 SSX2IP TYRP1 IKZF2 EBF1 STAU2 CAMKMT ROBO2 GRM8 LRRTM4 AEBP2 RAPGEF5 WWP1 FANCL CCDC171 PLCZ1 SESN3 UTP20 OSTN CWC22 OXSM SH2D4B MAPRE2 WASHC4 CBLN4 KIAA1217 SGCZ VPS26A HMGCLL1 CYP7B1 EPRS1 UBE2NL CDC73 MNS1 ARHGEF26 MPDZ PGRMC1 MSC KIF16B CCNH LCORL MBOAT2 CTTNBP2 SLC38A11 CCKBR C4orf54 ASB3 AGMO GABRG1 FIGN HCN1 DTNA PP2D1 RTCA CLDN1 PLEKHA3 BAZ2B CD226 ALCAM IRAK3 TMPRSS15 PIK3CG CLCN3 IBTK UGP2 TENT5D TFPI PDK4 VAV3 ZNF235 DNASE2B PPA2 TSN CABCOCO1 CENPE CAPRIN2 OPN5 BMPR1B ADGB MRO SMS SORCS1 VWC2L PAK3 MBD2 HECA BCL11A USP16 RAB28 CNTN3 SETMAR CDK8 NBEA ADGRE1 IL15 TLCD4-RWDD3 DLGAP1 DZIP1L PDZRN4 CSMD1 TCERG1 CNTLN SPART EIF2AK3 PIGB FOXN2 CRPPA TGFB2 TENM3 PPP2R5A ATP10B CMC1 CREB3L2 PTPRC ZCCHC9 CLASP1 CTNNA2 ZC3H12C POLI PIBF1 THRB YTHDC1 RALB ZNF365 ATP6V0D2 RTL3 PSIP1 PRRG4 SLC38A1 ARFIP1 NREP TMEM229A CALU PTEN PLCL1 IGSF1 LDLRAD4 ATP8A1 TBC1D19 NTRK2 TNIK SFSWAP CHORDC1 APP RBMS1 CCDC152 WAPL EZR C4orf17 ATP5MF SLC9A6 ALKBH8 GPATCH1 PLCB1 HCRTR2 ZNF37A ZIC3 PDGFC SGMS1 ARHGAP6 PSME4 MCTP2 LNPK EIF2S3B NBAS HEY1 SENP7 MRPS30 STPG2 CAMSAP2 DCAF8L1 ARGLU1 STAT4 CEP295 AFF1 CLDN16 PRKN EBAG9 CCDC160 SMC6 RHBDD1 GAREM1 OBI1 CFAP44 CCDC91 ATP6V1H LPCAT4 ZNF521 CHIC2 CD180 RPS6KA3 SH3GL3 YTHDC2 DERA PRMT3 IMPG1 PNPT1 TTC21B CLDN22 NUP62CL ATP8A2 EPHA5 MPPED2 EEF1G ANK2 C9orf72 SH3BGRL2 BRAF TET2 CDH6 SATB2 SERPINB12 PPP1R21 LYPLAL1 MT2A FAM241A BCL2 NADK2 REEP3 DIAPH3 BMS1 PARD3B TRIO FGF20 RNF103 ITPR1 TRIB2 ST6GALNAC3 PTPN4 PKIA UBE2W ZNF277 POLR1F RNF2 DSG2 ANKFN1 MON1B UFM1 FBXO9 ARPP21 LIG4 PARN GPR174 CDH11 GUCY2F PTGS1 ZBTB41 MAGED1 TRIM51 INHBA ADAMTS1 LRRIQ1 UBE3A SNX13 HHIP CHD9 ELP4 RPL23A DCUN1D5 GRB14 ABTB2 ALG10B ASXL3 RAB5A VPS13B PRDM6 SEMA3D SLC36A4 HINT3 MRPS9 CDH7 PHKB RAB18 CCDC179 PUDP PTGER4 TBX18 OFD1 CFAP47 MYRFL CSRNP3 DDX1 KLHDC1 SLC40A1 ATP11C COXFA4 DMD HOOK3 CREB1 ANXA10 SPRED1 RBFOX1 DACH2 OR51Q1 RTKN2 PPP4R3C TMOD2 PRIM2 SLC24A2 NFRKB COQ9 NPFFR2 SLC30A8 NIPBL CUL3 DYNLT3 BET1 AASS L3MBTL3

Column: 41467_2023_41153_MOESM3_ESM.xlsx-Supplementary_figure_6-Unnamed_40
Caption: Source Data
Genes (245): SLC4A10 CCDC85A NCOA2 UCHL5 GKAP1 AGMO GOLGB1 TRIO HDDC2 TNFRSF21 GYPA ZNF215 PSPC1 WRN MIPOL1 NMD3 YWHAQ MIER1 WDR7 LMBRD1 UBE2NL KCNQ5 GALNT7 ZNF487 RNF144B FAM135A ANKIB1 CEP85L CREB5 TECRL TPST1 RPS4X CCDC149 ZFAT CDH12 GEMIN5 MTF2 EFNA5 MCTP2 KDM6A PRLR KIAA1328 YIPF6 MYRIP PTPRK ARHGAP42 CEP170 R3HDM1 ARHGAP5 ZDHHC17 CPEB3 ACADM NEK10 STARD4 POLR3B ADGRL2 GABRR1 DMRTA1 UTRN RNF180 MKKS PRIM2 KLHL13 WDR37 ARL15 FAM13A SEC61G STAU2 MID1 GUCA1C MPEG1 KIF21A FAT4 NTRK2 EDIL3 PDGFC IKZF1 MYO1B STMP1 CCSER1 GABRA4 SLC35F5 PNPLA4 NCAM2 LTBP1 CCDC171 NPFFR2 PDE3B CDCA7L EPB41L3 LRP1B CHM SS18 CCNG1 RPSA2 BBX DCUN1D3 NDST3 PMAIP1 ANKRD44 MGAT4C PPP1R9A NDST4 MAP2 IPMK PPA2 NDUFS4 COLEC10 EYA1 TDRD3 PLCB1 HAS2 ATP2C1 GLRB FAM114A2 WDFY3 KLHL4 ABI1 METTL15 BCHE ADAM2 ZIC3 CLDN1 MDGA2 ATP11C TYW5 NDP TP63 EMCN SDHD ZNF277 CADPS EXOC6B TNIP3 VEZT RAPGEF2 PPP2R2A MB21D2 DKK2 SUCLG2 CDK13 TNFSF13B ZC3H11D HMCN1 SDHAF3 PRRG1 TBC1D5 GRIA3 GPM6A PKIA MLLT3 MTMR2 ZNF92 MBTD1 PARD3 SLC27A6 AKAP9 OR10AG1 NOL4 ZFX TET2 ARHGAP18 CDH18 LINGO2 HTR2C ZFPM2 EVI5 PLAC8 SRCAP CNKSR2 RETREG1 DGKI TLE1 FABP7 SYT4 OTUD4 FBXO30 FRK PTGS2 LIMS1 TRAPPC9 CLASP1 MAPK10 ZNF423 GRIK1 PCLO FSTL5 COL21A1 VCX2 PRKG1 ANKRD17 ERC2 PALS1 TCERG1 ANK3 PIK3C3 TMPRSS11D EPHA3 ZC4H2 CLIC1 DLD DDX3X C9orf72 HNRNPA1L2 GRID2 EIF1AX ICA1 PPM1A GRB10 KCTD8 SEC24B ITFG1 CPXCR1 NBEA PPFIA2 PLOD2 STK3 ATL2 MPDZ MIGA1 TRIM22 SCN7A EPRS1 CMC1 B3GLCT FGF20 COX7B IFIT3 KIAA0586 STXBP5L SLF1 THRB CSTF3 RFXAP PPP1R12A SESTD1 FAM110B CSNK1G3 CNTN1 DIPK2A RASEF PDE4D OSBPL8 RHOBTB1 MAGEC3

Column: 41467_2023_41153_MOESM3_ESM.xlsx-Supplementary_figure_6-Unnamed_53
Caption: Source Data
Genes (1704): JMJD1C BCL2L14 RMND5A ARID2 WASL PITX2 ANKAR RARB TCAF2 RALGPS2 STARD4 KLHL28 CDIN1 IARS2 TANGO6 MAP4K3 AGR3 NOS1AP TRPS1 USPL1 ZNF214 TMEM117 MAGT1 ZRANB2 IL1RAPL2 SEC24A RASA1 CLVS2 CPB1 GXYLT1 HTR1A NAA30 RBPJ THRB CTH CACNA2D1 PKHD1L1 COX7B ITPR2 LRIG1 R3HDM1 NHLRC3 UBA6 SORBS1 GPR101 PLEKHA5 RNF180 DNAJC13 FAM170A ELOVL4 PHLPP1 MYO6 ACVR1 NME7 TEX48 PIK3C2B DLGAP1 GPATCH1 IL1RAP BFAR NDUFS4 CCL20 HPF1 HMHB1 ODF2L ZNF33A LRCH2 VAV3 HNMT CCDC171 PRKACB ARPP21 ASPH WDR35 HELZ FHOD3 BMP2K ZC3H15 LYRM1 CPNE4 ANGPT1 SDHAF4 MAGEA8 OPN5 FAM9A POLI TMX3 SMC6 TEC TRAPPC8 DLGAP2 PCDH7 CFAP20DC NCOA2 SLIT2 DAB2 SEMA3D C8orf88 MAP7D3 PHLPP2 GPR174 PGRMC2 STAMBPL1 GULP1 REDIC1 RUNX1 LSM7 L3MBTL4 STAM RNLS ZWINT FAM174A SCFD1 DAPP1 C5orf63 PREX2 TMEM131 FARSB ZFPM2 NANOGP8 TCF4 BCHE IMMP2L BTBD3 HSD17B11 DPP10 ATF7IP MAN1A1 POLA1 ZCCHC4 GPC3 CDH12 C9orf85 PDIA4 BKGD NDST3 GYG1 AEBP2 PELI2 RAPGEF2 SAMD12 BMP2 PMPCB ZNF438 POLR1F SLC4A10 ELP4 CYTIP SAMSN1 PRDX6 FAM171B TRHDE TSPAN14 NUDCD1 TMTC2 SESTD1 CDH7 MCM9 HSPB3 SPANXD RXFP1 RYR2 EEF1A1 COL8A1 DYNLT5 PCMTD1 TRIO APOOL GABRG1 GOLPH3 KAT2B AGTPBP1 PTPRR SPTBN1 DCDC1 PTH2R GRXCR1 UFM1 NOSTRIN PRMT3 SLC35F1 IKZF2 DHX9 THEMIS SNX14 SMYD3 NFIB OR52H1 DUSP16 GPC4 ANTXR2 GALR1 NIN MMAA GPC6 NELL1 TRAM2 CHD1 BANK1 PLG IPO8 PDP1 DEPTOR WWP1 LDAH RABGAP1L MDGA2 UGGT2 PKIB FBN2 KDM4C CYB5R4 EPB41L3 CCL28 GUCY1B1 PJA1 CCDC141 CYLC2 STK17B CEP57 CRBN CEP295 ARG1 ODR4 SNX16 RPE RALGAPA1 SNX19 DKK2 ABCA12 GCLM PCDH15 CNTLN SLC35A3 GCA CNGB1 RICTOR YWHAQ AHR ARFIP1 SENP7 PPP1R2C TNFRSF11A PPIP5K2 TNFRSF11B SDHAF3 EFHC1 TRIM3 DTNB AASDHPPT EMC2 PTPN13 CPEB4 EFR3A ITPR1 WWOX MANEA OXNAD1 SDK1 LYPD6 ASPM EOMES COQ9 AMACR RBFOX1 NOC3L TBC1D32 CENPC NDUFA5 MED17 IFIT1 ADAM9 MAN2A1 ALDH7A1 SRP54 GRIA1 OPA1 DISP1 CSNK1G1 WDR17 RXYLT1 ARHGAP29 BAAT GPATCH2 RIT2 EPHA4 TFPI SIRT1 LAPTM4A NNT SORCS3 NR3C1 TGIF2LX MRPS30 RPGRIP1L HAVCR2 PCGF5 DARS1 HMGB2 EXOC5 CBLN2 NCAM2 SMIM30 IL13RA2 SCMH1 SHTN1 KIF4B VIT ENO1 C1QTNF7 NUP153 MSGN1 RAPGEF5 KIF2A TBC1D19 TET2 PCSK6 ARHGAP36 IFIH1 SLC9A9 C2orf69 PPIAL4A TPP2 ARL14 SYDE2 NAV3 LRRIQ1 CPQ PNLIPRP3 NFXL1 DPYD GKAP1 DIPK2A TFAM ZNF827 PDGFC TECRL RGL1 GPD2 PRMT9 CD200 TXLNG PHIP HACE1 CASK CPED1 GEN1 TTC8 UBE2D1 MACROD2 ZFAND5 NPFFR2 MTHFD2L MAD2L1 TM9SF2 OTUD1 USP38 ANK3 SYCE1L MON2 ABCA10 PSME4 CCDC172 FBXL5 SMC5 HCN1 WWC2 NPNT CCNH PLEKHA1 LANCL2 CAMK2D LIMS1 ARHGAP21 KDM6A GNAI1 STRN CDYL TBK1 ARID5B PRICKLE2 IVNS1ABP NHSL1 CLDN12 IFITM1 KCNJ2 HYCC1 GALNT10 TMOD2 SCIN SVIP GRM7 ADAMTS9 ROBO2 EFHC2 TEK USP15 CELF4 SAMD13 PNPLA8 PLSCR4 DERA ASCC3 CLDN10 FTL ALX1 OXR1 KIAA1328 ASAH2B CPXCR1 DISC1 ETNK1 DIAPH3 NAP1L3 MCF2L2 TXK PCDHA10 RBBP7 FIG4 PKIA TPBG CWF19L2 RASSF6 SLCO2A1 MCTP2 PRSS12 TMEM245 FAM3C FGF14 DSEL THSD7A MCTP1 POU3F4 FAM110B PLAGL1 ADGRL2 RALYL DNASE2B HGF OSBPL8 TTK MXI1 ACYP1 ACTR3 GTF2E1 ZNF648 DRAM2 RASSF9 TXNDC5 LCA5 CTNND2 GGACT MLLT3 KIF21A TAF4B GOLIM4 FBXO33 PCDH11Y SASH1 STAU2 ME2 DOCK7 ATP2B1 ALG5 FN1 ACP3 HS2ST1 IFI16 SWT1 CDH18 ARHGAP10 PPFIBP2 MARCHF1 ALG13 MDFIC2 PDGFD CD2AP TAPT1 RRP15 SUGT1 UGCG TES LDHB PALMD PRRG1 SLC39A10 SSBP2 NBAS DOCK8 TMEM182 NKAIN2 FTCDNL1 GABRA2 FAM151B PWWP3B TENM2 CDK8 PARD3B CD96 ICE1 NTS ZUP1 MAP3K5 EIF1AX MTAP IFIT3 STEAP1 MYBPC1 FANCL CADM2 CCDC60 NDUFAF2 CRYBG3 FBXW7 EXOC6B LMBRD1 PAM ATR FRYL NCAM1 UXS1 OR10AG1 E2F7 TGFBR2 CSNK1G3 MISO1 COL28A1 SRP9 AGMO SLC28A3 RSRC1 SLC30A8 GEMIN6 TBCK BTG1 TRHR PIK3C3 JAG1 HERPUD2 SEMA3A PSKH2 KIT HPSE DOCK5 RTL3 ARL4A SCO1 GBE1 BRINP1 PDE3A ZC3H6 CUL3 SEC24B XIAP CNTNAP2 TPD52L1 ATRX MTERF1 PCDH10 COL15A1 ATP10A PIKFYVE MYC ACSS1 C1GALT1 MIS18BP1 GALC RMDN1 KDM5C WDSUB1 ZNHIT6 WDR7 HCRTR2 PXDNL WDR36 CPSF6 ZC2HC1A SEMA6D NEK11 VEZT PPP1R12A ZNF22 PPM1L CSTF2 PCLO GNG11 ITGBL1 WASF1 EGFL6 TTC39B MRPL50 DCC TPR SHROOM2 PDLIM5 NUDT11 MALRD1 GUCY1A1 ADGRL3 HLX RNF103 TAFA2 IPO11 HDAC9 BMPR1B COBLL1 RPL18 ACADM DDX60L RFPL4B MMADHC RAD21 TIFA SRGAP1 GAB1 NDUFB5 CDH6 FRMD6 TNFSF13B LUZP2 EPHA7 TMEM255A HMGCLL1 PTPN4 DDX10 LSMEM1 EFEMP1 ITM2A ADGRB3 RPL17 ASF1A PPIAL4G RNF138 CAAP1 SHPRH MYO16 CCKBR ATP6V0A4 MAT2B INPP4B KLHL2 RFX3 IRAK3 GSK3B PPP4R3B STXBP3 GALNT3 PAN3 CNTNAP5 TXLNB SLC36A4 SPAG16 DDX3X RPRD1A MDFIC TMOD3 HDIP1 MRPL39 EIF2S3B PPP2R5C ST6GAL1 FXR1 COLEC10 ZNF407 TSPAN7 CWC22 CRPPA RBMS3 DNM3 SULT1C3 PALLD PIP4P2 TENT5A GPC5 DNAH6 NAA35 MAML2 PCDH9 KPNA4 FAM76B PAK3 POLR3B GALNT7 NGLY1 MRPL22 CTIF SLC10A7 DUSP6 SNX7 MPP7 TLK1 SLC4A7 ATF7IP2 GRM5 ING3 TTC29 ADGRV1 DMD RAP1GDS1 LRBA HNRNPA1L2 KLHL32 OXGR1 THRAP3 PRKRA EML6 ITGA1 USP47 PRDM9 BNC2 NCOA1 CASD1 KCNH7 AP1S2 UTRN MTTP TRPM6 SPRED1 NALF1 GLIPR1L2 MRPL1 NCKAP1 FANCF HIBCH PLOD2 TSC22D1 PPM1B TOX CACUL1 IRAK4 KCNT2 DCK PDZD8 EEA1 UFL1 FER CMSS1 DIAPH2 POC1B LPP NSD3 GRIN3A ATXN7L3B POP1 NMD3 KYNU CBX5 RTN1 CSF2 RFK MID1 PAPOLA ARHGAP12 EHF EPOR COL11A1 AR SLC20A2 SLC25A46 RAB3GAP1 PGGT1B ORC4 HDX ZNF462 PGK2 CAV1 SPOCK3 TTC21B ZNF25 TUB TMX1 ZNF654 PLCB4 GGH XRCC5 SAXO2 WDR49 ZCCHC7 NABP1 TACR1 PRKG2 ARHGAP5 OTUD6B FRMPD4 TRIM2 DOCK10 NUP35 IFI44L ZNF804A GRIA4 MIPOL1 CNTN1 TRIM44 HEPACAM2 ZNF518B TCF12 RNGTT CLVS1 ARB2A TRIQK THUMPD1 FNDC3B FOCAD RPS2 MYCT1 EIF3H FBXO8 LCORL MRPL49 CUBN RMI1 PDCD6IP BLTP3B PCDH19 ZC3H11D PIK3CA PHACTR1 FAT4 NPM1 SLC10A5 ACSL6 CDYL2 SLC25A40 TDRD15 BNIP3L SEPTIN7 ZFHX4 COL5A2 NIPA1 RGS1 TFAP2B EEIG2 ADAM28 ANXA1 KDM8 CALCR BBX OGFRL1 DNM1L PIN4 CDH20 RPL23A ALCAM DNER ADARB2 ZNF777 THAP1 FBH1 PHLDB2 CNGB3 VRK2 RAB32 KRTAP11-1 MYCBP2 ADGB DECR1 AKAP6 DYNC2H1 TIAM1 KIFAP3 FAM241A NRIP1 LPCAT2 FOXP1 TNFSF18 CDC27 MME DAPL1 MANBA TTC14 MTRF1L KANSL1L CRIM1 ARHGAP42 SUCLG1 PUDP ZNF516 TRPC6 CXCR4 UBE2E2 XIRP2 LGSN RAB9A ADGRL4 ST6GALNAC5 RSU1 SFMBT2 ANAPC10 CD28 ANKRD50 L1TD1 LSM8 EPYC DMRT2 PRIM2 GCFC2 STARD13 ETV1 DZIP1L CYYR1 CEP112 PIAS2 PARD3 SCAF4 PKP2 GNA14 FAM124B ARHGAP15 ATP8A2 SH3BGRL MACF1 LRRC8B SLC35B4 KCTD8 GYPC XRN2 TAF2 KIF16B SPARCL1 CEP89 FOXP2 RAB2A CDH2 PRKX GHITM PDS5B CAPN7 EIF3E FYB1 RIPK2 CAMKMT VTI1A CLDN18 LRP1B LHFPL3 RNF217 SLC25A36 GYPA SCHIP1 TMEM164 BTG3 MID1IP1 PTPRO HNRNPA1 ACVR2A NEGR1 LMO7 KLHL4 COL24A1 TMEM229A CMC1 HSPA13 RAB38 MAP7D2 SLC40A1 METAP2 CACNB4 USP9X STX18 AGBL1 NPR3 MACC1 THAP12 CA8 URI1 ARMC8 RIC3 ZNF800 CTAGE8 CITED2 MAP9 USP13 SCN9A NUBPL CYP7B1 TMED7-TICAM2 CASP4 LDB2 CTSO C4orf36 AGPAT4 NRF1 CALN1 SMC2 DGKB SPIDR PHF3 IRAK1BP1 PTBP2 CDK14 TRUB1 RTKN2 NUP62CL TEX13B VPS54 MED14 XPNPEP1 KCNQ5 NFAT5 FIP1L1 PSIP1 SLITRK6 STEAP2 TUSC3 COP1 PITRM1 ABRAXAS1 TVP23C-CDRT4 PPIAL4C PIK3R4 ZBTB41 SPANXN3 CCDC178 VGLL1 STRN3 ZCWPW2 TBC1D5 GNG12 RXFP2 ZBTB20 STMP1 COL21A1 NOL4 WDR64 MGAT4C SLC17A5 SH3RF2 GDAP2 KCTD9 TXNDC16 SOCS6 PTPRM NDC80 CNTN3 FZD6 PRKG1 TYRP1 SLAIN2 CTSC CCDC85A FRMD4A PUS7L CFAP69 MYRFL CA2 IZUMO3 SLC8A1 ZNF92 MRPS28 RBL2 MYSM1 OXCT1 NT5C1B-RDH14 TLE1 PLSCR2 NIPSNAP3A WDFY3 TMEM263 TMEM232 TCTN3 RHBDD1 RAP2A NAF1 RABL3 PGAP1 USP25 ATAD1 PAIP1 EXOC1 TFEC STIM2 VPS13B SEC24D LEF1 LSAMP ARHGEF9 STXBP6 AP3B1 IBTK ANKRD17 LRP12 PPP3CA EED OSTN SPATA31D1 FAT3 LCLAT1 RPL10L NDUFV2 TRPC5OS MITF KIF27 SMPDL3A PRKCQ ZNF710 ST8SIA4 PRKN ANKH PDE5A SLCO6A1 RAB27B PABPC4L PCCA PTEN TDRD12 MPPED2 SLC24A2 PICALM MAP3K7 PDE7A UNC5C MBD2 ZNF280D TANK MED30 RIOK1 RASEF RFX7 KLKB1 CP RTN4 HEATR5A PRKD1 SS18 LHCGR PLCB1 RBM46 EFNA5 STEAP1B CPA6 BTBD9 ANKRD28 SESN3 CCNB1 ESRRG RBM27 KCNC2 PTER MICU3 ZNF782 CSMD3 UMAD1 XYLT1 TLR4 NOXRED1 NEK7 CDH19 CDH17 PIBF1 CARD18 GFRAL RFWD3 COL25A1 ERMP1 SPIN4 ANO6 CRLF2 IPO5 GRID2 ROBO1 TLR7 TMEM33 CCSER1 TAS2R39 B3GALT2 CSNK2A2IP HDAC2 ATP11B CTTNBP2 DNAJB14 MAPDA CFAP47 IDO2 OR13F1 SCLT1 CLEC10A STK24 SMAD4 MBNL2 SLC30A9 SH3BGRL2 SUCLG2 EPHA6 GPRIN3 BCKDHB BACH1 CDC73 CHL1 SSTR1 GUF1 FAM135A ITFG1 GOLGA7 KLHL1 GDAP1 GABRG2 KLHL41 TNIK ESR1 SMAD9 MAPRE2 KIF20B TMEM135 ESF1 ELL2 IRAG2 THSD7B ADO CEP128 CWC27 LARS1 HMGCS1 DNAH5 CDC42SE2 NYAP2 MTUS1 KAT6A SPOPL NUP43 TMEM47 GMDS PTGER3 METTL14 EPM2A CFH DACH1 HNRNPD PDE4D FUT8 BMS1 NEDD9 ATOSA RPAP2 GNAQ AMMECR1 PARP8 MECOM CDC42BPA FBXL17 PTGS1 MAGEE1 SEMA3C DTHD1 ELF2 THAP5 SENP6 RPS6KC1 BIRC6 DOK6 ZFX CPE PJA2 DLC1 TSC22D2 NXPH1 SYT1 DST SCN2A TNKS SLC38A11 NAALADL2 ZC3H12C SNX2 PHF14 EHBP1 KCNIP4 SELENOP CDC123 NEDD1 LONP2 ZDHHC17 MIGA1 ATF2 TMEM71 TENT5D PRTFDC1 FGF20 GDF6 CCDC91 MAGI2 DSE SLIT1 EPHA5 CXCL3 NTPCR VPS13A ARAP2 SUGCT CSGALNACT2 VAT1L EYS CNTN5 FOXN2 POU1F1 N4BP2L2 REXO5 EGLN3 PPWD1 TLE4 CNOT6L SDC2 ARL6 PCM1 FGFR1OP2 ISOC1 SCN7A POT1 CEMIP2 FSTL5 HTR1F PDK4 ACTBL2 CLINT1 VPS41 ZNF277 REPS2 MEF2C RASAL2 GRM8 CPNE3 SBSPON MMP15 SLC25A43 NREP NEK1 SLCO4C1 RTTN PRR32 DNAI3 ENAM TTC3 AGPS RIMS1 TMPRSS15 TMPRSS11D ARHGDIB DZIP3 NUDT10 GNPDA2 TCEAL1 RAB12 SREK1 RO60 DPP6 CXorf51A CENPE TMCO5A BRINP3 ROCK2 ANKRD30A GHR ARL6IP1 SLC16A7 RGS18 AKAP13 WDR11 MYOZ2 FKTN GRIA3 ANKRD26 ADAMTS3 CSMD1 ANO5 PRPS1L1 ZDHHC21 RGSL1 ACO1 HSF2 TRAPPC11 RAP1GAP2 REEP3 STAM2 CPLANE1 CARNMT1 CNOT2 CSRNP3 SPATA7 WFS1 ARGLU1 PDHA2 TMEM64 TBL1XR1 GIPC2 MAOB NCKAP5 DCAF12L1 TSHZ2 SYT4 POLR1A DCN IDS SLITRK5 IL15 CBLB KCTD3 C2CD5 KYAT3 ARSJ ADAM2 CYB5A GTF2F2 CARD16 ZNF385B FAM184A CLIC1 DENND1B CLEC12A NAA15 SOX17 PAPSS1 ASXL3 NLRP3 OSBPL9 NUP37 STAG1 MNAT1 RAP2B TRAPPC13 RAB28 FRMD4B TBC1D12 ATRNL1 PHF6 RIOX2 DTNBP1 MSR1 NIPBL GALNT13 AUTS2 ARHGAP24 ICA1 PDZRN4 INHBB PKN2 PDK1 CALD1 ZSWIM2 SNCA SHOC2 AFF2 PTPRK TTC17 CCDC18 DLG2 NBEA KCNJ3 RFC3 MYLIP CASP5 TNFRSF19 CACNA1E SPRY2 CDC16 PLA2G4A DMXL1 MAP2 L3MBTL3 LRRCC1 TMEM244 LHFPL2 ABCA13 DPY19L4 FTO MMRN1 RUNDC3B PMS1 ZNF133 SOX5 MAP2K4 UTS2B TMEM38B NAV2 CHM KCNU1 PHTF2 MAGEB18 GRB14 RWDD1 IL18 AIMP1 LRATD2 RHOBTB1 NR3C2 HTR2C NT5DC1 TCAF1 HHIP VEPH1 ARL8B TNNI3K BICD1 AIM2 NFKB1 HAPLN1 EPC2 CD36 KCTD12 ITPRID2 ARHGAP6 ZFC3H1 DCUN1D4 CYLD CTNNA3 ARFGEF1 SCFD2 CABCOCO1 GOT2 PTPRD SUB1 PBLD AIG1 VSIG4 NTM DPP4 MOSPD2 RAD51AP2 PPFIA2 DPY19L3 PEX2 COL19A1 TPK1 SEMA3E SLC2A13 GJA1 CTAGE1 PCDH17 STX17 H4C16 SCML2 PRDM10 IQCM OTOGL SERPINI1 ST18 BCAT1 NOVA1 KCNV1 EPS8 ZMYM4 ZNF521 CTNNA2 ABCA5 SPICE1 ATP8A1 QKI CCNC ABCB7 TGFB2 CFTR FBXL4 LAPTM4B SH3RF1 SLC38A2 PLXDC2 TTC6 CDCA7L CCDC6 SLX4IP RNF144B PGCKA1 PGK1 AQP8 CGAS PKP4 HTR7 PTGER4 IMPDH1 AASS MPDZ FRK UBN2 ZCRB1 PPP1R9A OSBPL1A COMMD10 LRFN5 ZXDA HAS2 GLDC ZFHX3 KPNA5 CHD6 MYBL1 BIVM-ERCC5 AMOTL1 MMS22L CHRM3 MZT1 DHRSX FBXO38 TASP1 ERICH1 STX7 ATM COX10 STPG2 RRM1 PAGE2B NEB MFAP3L ANKRD13C ZBTB14 SKIC3 TUSC1 ILDR1 HSPD1 ST3GAL6 IL1RAPL1 ECT2 CLHC1 CDH9 KIAA1217 SACK1B NEK10 MAGEC3 TEX13C UBE3C PRKAA1 USP31 PMAIP1 ITGA2 DNAJC6 EDIL3 KRAS MYO1B MEP1B CEP290 SLC12A2 CENPF FAM174B SEL1L3 PPP2R2A SMARCA1 SNCAIP PPIA GAS2 SKIDA1 TPD52 GASK1B ATL2 LRRTM4 COX7C DOP1A SNX30 HIVEP2 FAM156A RBM45 ADAMTS6 HECTD1 EPHA3 C9orf72 LCOR SLAIN1 FAM114A2 RDX CEP85L SND1 PPM1A PIGN TMEFF2 RPL7A STC1 CXXC4 CLCA1 NRXN1 FAR2 ASTN2 NCOA7 DPH6 RBM26 SNAP25 HMMR ENDOD1 UFSP2 ZNF423 LRRTM3 KLF12 ARHGAP26 YTHDC2 TENM3 RNF20 DMRTA1 CARD6 SLC44A5 NRK VPS50 FBN1 DOCK4 PLSCR1 ANGPTL5 HMCN1 TMTC3 SCRG1 GK3 YTHDF3 ARHGAP20 HS3ST3B1 ERBB4 ISM1 FREM1 KLHL42 RNF13 CALCRL UBE3D
